Gene lists read by software from the paper's tables and supplementary files (Rummagene). Names were converted to human gene symbols, whatever the organism studied; row order is not kept.

Genes (11): IL3RA, CD34, PTPRC, CEACAM8, CD14, CD302, CD33, FUT4, CD38, NCAM1, CD19
Column: BNEO_NEO-2023-000125-mmc1.pdf-1-Marker

Genes (11): TNFRSF4, LAMP2, ENTPD1, CD33, CD302, CEACAM8, LILRA2, CLEC12A, CEACAM6, TNFSF13, LAIR1
Column: BNEO_NEO-2023-000125-mmc1.pdf-36-Unnamed_0; BNEO_NEO-2023-000125-mmc1.pdf-36-Unnamed_1

Paper: PMC12082111
